Paper: PMC4580625 (part 6 of 22)
Source: Rummagene, which extracts columns of genes from supplementary tables. Genes are given as human symbols even where the study used another organism, and not in the table's order.

Column: pone.0138726.s006.xlsx-Immune_molecular_modules-SEMA4F_mod
Genes (97): ZRANB2 NPAT ZBTB4 TMC6 BMI1 FBXO44 SETD6 C3orf18 DYRK2 KLF12 KRI1 CSNK1E CHIC1 ANAPC1 FHIP2B SNRPN ITPR3 TCAF1 GOPC ZNF76 GDF11 ALDH18A1 GPR174 LIG1 ZNF549 MAGEE1 CDAN1 NAE1 CFAP97 KLC2 DMAP1 SMYD4 ZMYND11 MSTO1 TMTC3 PRMT7 COQ10A LRRC14 INTS2 PPP3CC PPP1R13B CAPRIN2 DGKE RAD18 CARD11 ETAA1 ZNF527 NIPA1 TMEM161B TARDBP SEMA4F TULP3 CCDC120 ZNF354C EXOSC2 TUBGCP6 SLC9B2 OXCT1 SLC25A45 RAB11FIP3 SARM1 MDN1 DPH7 ZNF792 JADE2 TGFB3 IARS1 ABI2 SLC25A38 DMPK DCAF17 ZBTB14 RTTN RABL2B PCBP4 ZFP90 PCSK7 ZNHIT6 CASD1 VPS13A RBL1 POMGNT1 CDC42BPG LANCL1 METTL17 ODF2L SLC41A1 RLIG1 ANKS6 FBF1 DNAJC24 CREBZF PABIR2 EVL WDR54 SACS HEMK1

Column: pone.0138726.s006.xlsx-Immune_molecular_modules-SEMA6B_mod
Genes (98): RAB20 ROM1 AGPAT2 HP CD163L1 TRPM2 KLF14 GRB10 ZDHHC19 LRPAP1 ST6GALNAC3 HCFC1R1 FCER1G OPLAH PNPLA6 RABAC1 GPR137B CD63 ECHDC3 FCGR1A SIL1 IGFLR1 FERMT3 STXBP2 HSD3B7 GALNT2 GPR84 SEMA6B ACOT8 PGD LAIR1 LILRA5 PCOLCE2 PLAC8 PDSS1 TPK1 MMP9 LCN2 SYN2 POR CD163 PCSK9 NANS C3AR1 HSPB1 OSCAR BLOC1S1 FFAR3 IL1R2 RETN AP3B2 HK3 GRINA FAM20A PLP2 VSTM1 CYP19A1 MOSPD3 BATF GNA15 UPP1 ADGRE1 GAPDH GALNT14 PDE1B GYG1 TIMP1 CYYR1 VAT1 TDRD9 KCNG2 FLVCR2 MCEMP1 SLC51A PPM1M NTSR1 ITPKC SLC66A2 TMT1B MS4A4A MROH6 CYB5R1 DNAJC4 LTB4R PARL EXOSC4 C1orf162 GBGT1 ITGA7 CAPG SLC1A3 NCKAP5L QSOX1 GSTO1 S100A12 TSPO S100A8 CTSD

Column: pone.0138726.s006.xlsx-Immune_molecular_modules-SEMA6C_mod
Genes (95): NAP1L3 GCNT4 SARDH SLC2A4RG PLCD1 TBC1D4 ATP8B2 ITK CHD3 ADAMTSL5 LINS1 DGKA SLC22A17 CD6 INPP4B SEMA6C TLE2 PRKCQ EPHX2 MFGE8 IL7R RHPN1 SLC26A11 NMT2 SATB1 CAMK4 PRKCA AMIGO1 OXNAD1 IL11RA CCDC57 SPOCK2 ROBO3 ENOSF1 CD28 MAP3K12 TESPA1 UBASH3A THRA GALT TPM2 PLCG1 RASGRF2 RIC8B LAT GALNT12 DOCK9 CNPY4 THEM4 PHF19 SV2A ANKH APBB1 USP20 TC2N TNFRSF25 PLEKHG4 CACNA1H BCL11B RTL10 DNAJA4 RNF157 PLXDC1 ENO2 LEF1 PBX4 TRABD2A NOS3 LCK ITGA6 FBXL16 PPP1R3F MLLT3 CDC14A CCDC85C LTBP3 TCEA3 WWP1 TRIM46 NDRG2 ZBTB46 RAB15 HAPLN3 TCF7 TRAF1 SNPH GOLGA7B MAN1C1 DPP4 DCHS1 GRPEL2 CDC50B LMTK3 ZCCHC14 MGAT4A

Column: pone.0138726.s006.xlsx-Immune_molecular_modules-SEMA7A_mod
Genes (94): CNNM4 BLNK ATP2A3 POU2F1 PLEKHA2 TRAF4 GEN1 BTNL9 POU2AF1 FCRL3 DOK7 TEX9 ZDHHC21 PXDC1 PLEKHG7 PRDM2 L1CAM CD80 RHOBTB2 AANAT CNR1 AHNAK2 ADD1 BEND4 WDFY4 SYBU SYVN1 COCH SETBP1 CPNE5 ATP10D PAWR GNG7 DENND5B ACBD3 SIGLEC6 CCSER1 FCGR2B ZDHHC14 EML6 KCNIP2 PSME4 RUBCNL RALGPS2 MGAT3 SIAH1 CNR2 SEMA7A BLK ADAM28 DSN1 ZBTB32 FCHSD2 TCF4 AP1S3 COL4A3 RASGRP3 PARM1 EFHC1 EHD3 CELSR1 COBLL1 ANKRD10 CCDC32 JADE3 COL4A4 UVRAG BHLHE41 CCDC50 RHEX NGLY1 CD40 GATM DNAH8 UBA6 ZNF821 PIKFYVE TNFRSF13B CRACR2B BACE2 SLC45A3 UGT8 SWAP70 SYNPO RALGPS1 PALM2AKAP2 CHD7 BANK1 RMC1 CERS4 WNT16 BTN2A2 OSBPL10 ZNF860

Column: pone.0138726.s006.xlsx-Immune_molecular_modules-SOCS3_mod
Genes (100): CHST15 RFX2 CCNJL SBNO2 HAPSTR1 THOC5 CNTNAP3 UBE2R2 NIBAN1 ZNF319 GLT1D1 MSL1 CTBS STAT5B MAK SUSD6 TET2 MARK2 MBOAT2 NLRP6 PHF20L1 TLE3 TMEM43 RNF149 MAP4K4 RALBP1 LRP10 HSDL2 HNRNPH2 PTPRC PPP4R1 RASSF3 IPMK MEGF9 UBXN2B USP32 XPO6 ZDHHC18 SNX18 NUMB SOS2 PHF21A PIK3CD CASC3 TGFA VNN2 ASAP1 RARA MBD6 ERF SOD2 AQP9 CPQ DENND3 CFAP92 NRDC ANP32A AGO4 CHMP3 PTBP3 ZNF552 HIPK3 ZFP36L1 ATF6 ACTN1 TECPR2 H2BC21 PPP1R3B ADM BASP1 B4GALT5 GNG10 SOCS3 CFLAR DENND5A JUNB CEBPB GMIP CREB5 WDR26 MAPK3 KIAA0232 PNRC1 FNIP1 CPD FBRS IFNAR1 SEC14L1 C3orf62 LIN7A RBM47 GNAQ DHX34 PJA2 CD46 ERGIC1 GSK3B UIMC1 LRRC4 ELL

Column: pone.0138726.s006.xlsx-Immune_molecular_modules-SPP1_mod
Genes (99): ZDHHC18 ARHGAP25 TNFRSF10C ABHD5 CALCOCO1 SEC14L1 CAMK2G STK40 MAML1 MME SOD2 HECW2 EPHB4 MAP2K4 MYO1F TMEM164 REPS2 LMBRD1 CTDSP2 BRD8 PANX2 RGL2 STAG2 TBL1X NUP98 RPGRIP1 PAIP2 CYP4F3 SRPK2 PHF20L1 TIGD3 PBX2 ARAP3 RPS6KA5 KPNA1 MNMIP1 CD46 DYNC1LI1 ZNF746 ICAM3 TRPM6 CASC3 EPS15L1 MPZL3 SUDS3 C5AR2 IDS NUAK2 DPEP2 HSDL2 H1-2 MSL1 EXTL3 TMX4 MINDY1 PUM2 FOXO4 CCDC125 ASF1B SCAP CDK19 PLEKHG3 ZNF143 DOCK5 IFNAR1 RALBP1 ADGRE3 BEND7 ANGPT1 SPP1 KMT5B CNOT3 SPAG9 RPGR SLK RMND5A AVIL MAST3 DAPK2 ABHD4 SCYL1 CANT1 FRMD8 TCP11L2 TOPORS AHCTF1 NCOA4 LRRC4 FHDC1 IGF2R TMEM43 GLIS2 ABTB1 KATNBL1 MAP7 PACSIN2 PIGX VMP1 HAL

Column: pone.0138726.s006.xlsx-Immune_molecular_modules-TG_mod
Genes (97): GLT1D1 ZNF281 CFLAR GK RAB5A IQGAP1 ZFYVE16 TLR1 TG PPP1R3B HAPSTR1 SLC22A4 NCOA1 FNIP1 ARFGAP3 CSNK1A1L MCTP2 KIAA0232 CREB5 PHTF1 TDP2 RNF149 ABHD12B KIAA0825 LIMK2 WDFY3 C1RL FNDC3B LRRC4 MBOAT2 FHIP2A PHF21A VNN2 HYCC2 NAMPT ALDH1A2 B4GALT5 E2F3 RB1CC1 SBNO2 TET2 CSNK1D ACSL1 STAT3 PPP1R12A NRDC PJA2 SH3GLB1 LIN7A CPEB4 UBXN2B NUMB STAT5B IL1R1 WDR26 MTMR3 SVIL PTPRC AQP9 SOS2 MYBPC3 SIPA1L2 SORL1 RAPGEFL1 MYH10 SLC9A8 MGAM VPS8 GSK3B STEAP4 USP32 PPP4R2 BASP1 SULT1B1 SNX18 STXBP5 GNG10 PIK3CD USP9X SNX13 TECPR2 RALGAPA2 ZNF333 GMIP TGFA PHF20L1 ATF6 ZNF319 SRPK1 MANSC1 ADM TLR6 MSL1 NLRP6 SLC25A44 NIBAN1 FBXL13

Column: pone.0138726.s006.xlsx-Immune_molecular_modules-TGFA_mod
Genes (99): MGAM PHTF1 BASP1 RC3H1 MAPK1 FPR2 KLHL2 SULT1B1 NUMB MCTP2 TLR8 PTPRJ ACTN1 LBR IFNAR2 ZNF319 IL1R1 BCL6 CPD THOC5 APBB1IP LMTK1 PRKAR1A RALGAPA2 SRPK1 PPP1R3D CMTM1 E2F3 CFLAR CSNK1A1L LRRC4 TLR1 KIF3C SNX18 ALPK1 TGFA PHF21A UBXN2B NATD1 FNIP1 CREB5 ACSL1 CAP1 VNN2 PLIN4 SLC25A44 TECPR2 C1RL VPS8 IRAG1 SOS2 DYSF MYH9 SVIL ITGAX ACOX1 GCA PJA2 RTN3 AREL1 USB1 LIN7A DOK3 MAPK3 SH3GLB1 STEAP4 SORL1 UBAP1 SBNO2 IQGAP1 CCPG1 CAB39 IL17RA PPP1R3B NLRP12 STXBP5 HSDL2 RAB27A GMIP PYGL PTPRC MTMR3 MBOAT2 MCU BMX USP32 NIBAN1 SEPHS2 B4GALT5 ATF6 MANSC1 PLXNC1 SIRPA NRDC IFNAR1 PPP4R2 HAPSTR1 STAT5B AQP9

Column: pone.0138726.s006.xlsx-Immune_molecular_modules-TGFB1_mod
Genes (99): GLIPR2 TOR1A RNF11 CYRIB TLE4 TYROBP ITPRIP NRBP1 CD300A LSP1 CMIP MYD88 MIDN TMEM50A RIPK1 OGFR BIN2 SCNM1 GNG5 CLIC1 LCP1 KATNB1 RCBTB2 TAPBP ACTN4 PPP1R11 APOBR BNIP3L NHERF1 SECTM1 LASP1 SF3B2 TPM3 SUPT4H1 FMNL1 TSC22D4 ISY1 TMEM127 TGFB1 STX4 THEMIS2 RGS19 FHL3 ZFAND3 PXN PRMT2IP RASSF5 CTBP2 PIK3R5 MAPKAPK2 DNAJB6 RAB8A ARHGAP30 RAB8B AP5Z1 SQOR NACC1 DNAJA1 MVP RAB1B PPP4C ELF4 SLC39A7 RAB5C NAA60 WDR1 TNFRSF1B PDLIM2 RNF19B GNB1 EFHD2 SASH3 GSN CTDSP1 ARF1 MAP3K11 MLKL IKBKG PGM1 SF3B4 SERTAD3 RABIF ITPK1 DAPK3 G6PD RIN3 MSN RAB5IF RALY CHMP1A GNAI2 STK10 OS9 ARPC2 RAB35 PLEKHO2 BID NFIL3 TCIRG1

Column: pone.0138726.s006.xlsx-Immune_molecular_modules-TGFB3_mod
Genes (95): PEX1 ZNF76 PIDD1 ZNF549 LANCL1 C5orf24 ATAD3B MYO19 COQ10A TBCCD1 ANKS6 ADAT2 PCED1A TGFB3 GOPC CCDC183 SLC41A1 ETAA1 FHIP2B MSTO1 ALG9 LUC7L EVL TMC6 SLC25A45 POMGNT1 DDX51 ZNF251 ERCC3 FBXO44 LRRC14 PPP1R13B KRI1 ZRANB2 ZBTB14 RTTN PRMT7 TUBGCP6 ZMYND11 ABI2 NR2C1 CENPV DMAP1 PPOX ZNF354C HNRNPA1L2 LIG1 EXOG CCDC14 CAPRIN2 EXOSC2 CHIC1 PRPF39 EXD3 DNAJC24 FAHD2A ABCD4 RABL2B TULP3 ATXN7L3B NSUN6 CDAN1 DIS3L2 HEMK1 PABIR2 KLHL20 TMEM161B ZNHIT6 SMYD4 METTL3 CREBZF DPH7 CSNK1E NAE1 BRIX1 CDC42BPG PDE6B RAB11FIP3 PTCD3 ITPR3 MRPL9 FBF1 SARM1 SRSF11 RUFY2 METTL17 TARS3 ZNF354B SETD6 SEMA4F TTC14 CCDC120 SDR39U1 CENPT LUC7L3

Column: pone.0138726.s006.xlsx-Immune_molecular_modules-TNF_mod
Genes (99): C17orf107 ZBTB7A CDKN1A SGK1 NFKBIE CCRL2 PRLR HEBP1 PSAP PLEKHB2 PPIF SLC49A3 KCNMB1 SRC DENND1A KLF10 MTMR11 FUT4 DUSP6 RTL5 CIMAP1B ARSB STARD8 LOXL3 ITPRIPL2 PLA2G7 CES1 GRN ABCD1 NFKBIZ ID2 COQ2 VEGFA CCL3 NPC2 TYMP PFKFB3 OAF SERINC2 HEXB STX12 RHEB CNTLN PLXNB2 ARL8B CD300E CD68 RIPK2 CCL20 ATF3 CCL3L1 FCN1 LGALS9 NLRP3 NEU1 TICAM1 NR4A1 IL1B S1PR3 ZFP36 DIAPH2 BATF3 FXYD6 VIM ADAM15 PTX3 ZFAND5 RIN2 RUSC2 RUFY4 TNFSF13 GCH1 EPHB2 GPR35 MS4A6A ANXA5 SCO2 TNF SCARB2 NFKBIA CREG1 BLVRA SLC7A7 TFEC ARHGEF10L BTBD19 LILRB4 LGALS3 IER3 NKIRAS2 MAFG C3 HPSE TMEM170B AZI2 IFI30 PLAGL2 TCF7L2 SNAI1

Column: pone.0138726.s006.xlsx-Immune_molecular_modules-TNFSF10_mod
Genes (98): DTX3L PARP9 NUB1 IFI6 FFAR2 SLC5A9 IFT56 DAPP1 CD274 IFIH1 RSAD2 IFITM1 IRF7 TRIM22 PHF11 BATF2 SPATS2L RSPH9 FRMD3 IFI35 TRIM38 RIGI CHMP5 EIF2AK2 TNFSF10 OASL USP18 TMEM123 HNRNPLL GBP1 OAS2 DDX60L TRAFD1 ISG15 DHX58 LYSMD2 TNFAIP6 TNFSF13B MX1 DOCK4 ABTB2 GALM RAB8A ISG20 LAMP3 KPNB1 IFIT5 TAP2 TDRD7 EXOC3L1 STAT2 KIAA0319L SAMD9 TOR1B DZIP1L PARP12 ZNFX1 TREX1 IFIT3 NMI TASL RBCK1 OAS3 IFIT2 ETV7 CMPK2 PLSCR1 UBE2L6 MIA3 IFI16 NAPA CEACAM1 GIMAP4 IL1RN APOL1 ZBP1 TRIM21 PML CACNA1A MX2 SERPING1 ACOT9 USP25 OAS1 SP110 SAMD9L IFIT1 HERC5 NTNG2 GTPBP2 DISC1 NT5C3A TRIM5 DRAP1 KPTN SHFL PNPT1 GBP4

Column: pone.0138726.s006.xlsx-Immune_molecular_modules-TNFSF12_mod
Genes (100): DHRS4 PLCB3 TMEM205 SLC43A3 TPI1 CLEC10A GPX1 PIGS TMEM219 TMEM179B GPBAR1 HNMT YIF1B ATP5MF SNF8 AP2M1 ADISSP SPAG7 UQCRC1 CST3 LAMTOR2 CREG1 LRMDA CPVL FNDC10 DPYSL2 SLC66A3 BRK1 ANAPC11 SLC39A11 LGALS1 GLB1 CACNA2D3 PNKD ABHD8 ATP5F1B CAPNS1 SMCO4 G6PC3 MYCL GET3 RTL8C TXN2 CTSB EMP3 TNFSF12 LSM12 RCAN1 COX5A SUMF1 YWHAE POLR2E ATP5PB CD33 HEBP1 S100A10 ATP5F1C CAMK1 GPX4 GAS2L1 KDELR1 MGST2 ATP6V1F UQCRC2 COX7A2L PARK7 NDUFB10 FBP1 CLTA PFDN6 GSTP1 GNPTG ATP5PF RRAS PSMD8 HDGF STMP1 MGST1 NAGA ANXA2 COMMD9 PLD3 CSTB SUMO2 FUCA2 ASGR1 KDELR2 EIF4EBP1 PSMA7 COMT ETHE1 FAM50A CD300C EIF4E2 STAC3 PSMB6 CORO1B SEC11A AP2S1 VAMP8

Column: pone.0138726.s006.xlsx-Immune_molecular_modules-TNFSF13_mod
Genes (100): LOXL3 FXYD6 CCDC149 CD1D MITF MTMR11 ZNF385A SLC2A9 EPB41L3 CPM PHAF1 AIFM3 CARD9 ALDH3B1 TNFSF13 APLP2 KCTD12 SGMS2 ALDH2 PLA2G7 ASRGL1 PSAP PLA2G4A ADAP2 CRTAP HNMT MAN2B1 TGFBI SLC44A1 UBXN11 CTIF FBN2 LDLRAD3 GLB1 NKIRAS2 CREG1 ALDH1A1 TTYH3 TPP1 MPEG1 LRP3 CD33 CD36 CLCN5 CYFIP1 ITSN1 ARHGEF10L VENTX SLC7A7 SLC43A3 HEXB DLG4 INSR FUT4 CYBB LRP1 MGST1 MRAS NIBAN2 CD300C CD68 MS4A7 FUCA2 HOMER3 ERMAP ZNF697 VIM RUSC2 S100Z CTSB DUSP3 PLCB3 CTSZ TMEM170B CSF1R PLXNB2 SCPEP1 HAAO NAGA CD86 LILRB4 STARD8 APP MS4A6A IQSEC2 ANXA5 CPVL SLC37A2 FCN1 AP1S2 C5orf15 RTN1 ADAM15 ARSD CNTLN OAF KCNK6 TM9SF4 PNKD MFSD1

Column: pone.0138726.s006.xlsx-Immune_molecular_modules-TNFSF13B_mod
Genes (98): TRIM22 PLSCR1 ELF1 UNC93B1 TRIM38 MX2 ZNFX1 DAPP1 OASL ABTB2 IFIT3 IFI6 RIGI BNIP3L OAS3 DTX3L PIK3AP1 SHISA5 ETV7 NTNG2 ADAR GTPBP2 TDRD7 RBCK1 TNFSF10 TAP1 PATL1 MX1 TMEM123 HERC5 PRKAG2 EIF2AK2 IFIT2 MIA3 TRAFD1 SEC24D USP25 ISG20 BATF2 ZBP1 SERPING1 IFI16 SRGAP2 SAMD9 XRN1 ACOT9 IFI35 TOR1A CMPK2 NBN IRF7 KIAA0319L GBP1 ISG15 APOL1 PANK2 SAMD9L TNFAIP6 NMI DOCK4 FMR1 TASL UBE2L6 RAB8A NUB1 NAPA IFT56 DDX60L IFITM1 IL1RN SP110 ZCCHC2 STAT2 FFAR2 KPTN TOR1B DHX58 LYSMD2 CD274 TNFSF13B RSAD2 IFIT5 TRIM5 DRAP1 CEACAM1 IFIT1 PARP9 PHF11 CHMP5 AGRN PML SRBD1 KPNB1 NT5C3A IFIH1 SMCHD1 RSPH9 DISC1

Column: pone.0138726.s006.xlsx-Immune_molecular_modules-TNFSF14_mod
Genes (100): NATD1 BKGD PPP1R3B ZNF746 CYP4F3 RNASEL MAST3 FRAT2 PIP4P2 ZNF217 FGD3 ZNF230 CELF2 C5AR2 SLC25A44 PREX1 STEAP4 KCNJ2 MOSPD2 MINDY1 STAM2 CANT1 NRBF2 LBR NPEPPS ARHGAP25 NUP50 VEZF1 TNFRSF10C ZFYVE1 UNC13D NUP98 REPS2 P2RY13 ARHGAP9 DPF2 BRD8 TNFSF14 XPC AREL1 MYO1F CXCR1 PACSIN2 MAML1 PINK1 ABHD4 TECPR2 IRAG1 CAMK2G KBTBD7 TLR6 CXCR2 ARAP3 NDEL1 UBLCP1 SH3BP5L VPS4B ARHGAP30 FOXO4 PISD FRAT1 DGCR2 KCNJ15 SSH3 STAT3 CEP19 RMI1 RUNDC1 ABTB1 ATP7A SVIL MPZL3 LRIF1 RFFL CEACAM3 SRSF4 ZBTB34 RGS18 HAL BRCA1 PPP1R3D NBR1 MANSC1 OSBPL2 ALPK1 IP6K1 ACOX1 SH2D3C BTBD10 AVIL STX3 PIK3CD TMEM43 SORL1 IGF2R NABP1 ATG16L2 F2RL1 UPF1 RGS14

Column: pone.0138726.s006.xlsx-Immune_molecular_modules-TNFSF4_mod
Genes (98): ELOVL7 UBB GMPR SH3BGRL2 GNAZ TRIM58 TSPAN5 NPRL3 GUCY1B1 GP9 TNFSF4 TUBB1 AHSP CLDN5 SLC25A39 FKBP8 OLFM2 PTCRA GIMAP7 MFAP1 CTTN AKAP19 PDE5A CTDSPL CA2 MFSD2B PTGDR2 NRGN TSPAN9 GYPC PRKAR2B MYL4 MYLK DCAF12 CISH ZSWIM3 ACRBP UBXN6 MEIS1 PCSK6 METTL13 NT5M H3C10 ZNF174 SPARC GNG11 CMTM5 GATA1 XK TREML1 AQP10 MLYCD IFIT1B MIMS2 MAP1A PPBP MPIG6B SIGLEC8 HBG1 PF4 TMOD1 CXCL5 CAVIN2 MAP3K7CL SMOX KLF1 VWCE HBQ1 PLEK2 DMTN SMIM5 SMIM24 MFAP3L FSTL1 ABLIM3 H2BC11 FAXDC2 HEMGN TAL1 BCL2L1 STRADB PDZK1IP1 OSBP2 PEAR1 ITGB5 TMCC2 PIGV GFI1B RUNDC3A BEND2 UBL4A PBX1 HBM LTBP1 IGIP ITGB3 TMEM40 ENKUR

Column: pone.0138726.s006.xlsx-Immune_molecular_modules-TNFSF8_mod
Genes (93): ADSL DGCR6 IL7R GP5 LMTK3 SLC22A17 ANP32B RETREG1 SCML1 BAG3 LRRC8B IKZF4 GSTK1 ENTPD6 LEF1 STX2 SELENON OXNAD1 CD28 SYDE2 MB21D2 FBXL16 IL6ST GCNT4 VIPR1 CDR2 SLC26A11 ELK3 CES4A ZBTB46 TRABD2A RNF157 LRRC8C DCHS1 PHF19 MACROH2A2 PCYOX1L CAMK4 EIF2A HSF4 MCUB MAP3K12 DPP4 PBX4 ZNF277 RGCC FAM241A DAP3 NDFIP1 EDA RASGRF2 NOS3 ABTB3 LDLRAD4 EIF3E SGTB CDK20 CDC50B SLC11A2 NXPE3 EOGT RHPN1 INPP4B KDSR SERINC5 NR1D1 SGSH FBXL8 CDC14A PRKCI STYX TAF9B CAMSAP2 TBC1D4 TCEA3 WWP1 ATP1A1 TIAM1 TNFSF8 RASA4B ACVR1 RASA4 CACNA1I MFSD12 CERS6 ZNF609 PRKCA MAN1C1 ELK1 PABPC1 RCAN3 SORBS3 RSL1D1

Column: pone.0138726.s006.xlsx-Immune_molecular_modules-TNFSF9_mod
Genes (99): ZNF644 IER5 RCL1 JUND SRSF2 TENT5C SGPP1 EIF4A2 ANGPTL6 XKR6 ZNF791 MCPH1 ZC3H12A UBXN2A ZDHHC14 UST SMARCD1 HSP90AB1 ZBTB5 SLC25A32 UBE3A CD81 DENND4A CNNM4 TMEM64 SAAL1 ZNF331 SLC12A2 DBF4 RGS1 RGS16 GDAP1 DNAAF2 ZFTA NAA15 N4BP3 GTF3C4 HAGHL SRSF3 CDYL HMGCS1 NOCT TNFSF9 JOSD1 PTMA ZSCAN12 OTUD6B CENPC PRKD3 TNFRSF13B MEX3C SIK1 DUSP2 ADAMTS6 KCNQ5 PPP1R16B DEPDC5 QPCTL NHLRC2 CLK1 SLC9B2 ZCCHC18 KDM4C ZUP1 COL4A3 TFB2M NR4A2 N4BP2L1 POLR1F C3orf38 DUSP10 GALNT10 ZNF800 RBBP7 SPATS2 CYCS KDM2B GNE RIOK1 GEN1 JUN ZBTB1 DCAF13 MAP4K5 MTMR2 ODC1 RABGGTB THUMPD2 ZNF326 ZNF34 SRSF7 SYNGR3 PIGW SCRN1 CD69 CLCF1 TOGARAM1 CD70 FBXO41

Column: pone.0138726.s006.xlsx-Immune_molecular_modules-TOR2A_mod
Genes (100): HM13 STK11IP ATP6V0C PGAM1 CD14 CATSPER1 COQ2 PSAP CUX1 GET3 SLC49A3 TMEM179B CD33 ZFAND5 ATP6AP2 DAPK1 RNPEP UBAC1 ADAP1 ATP6AP1 HOMER3 CREG1 ATOX1 COPS7A KCNK6 CTNNBIP1 ALDH3B1 HAAO ZDHHC7 IL18 TRAF7 ARHGDIA POLR2E GNPTG MAPKAPK3 ZBTB47 SLC31A1 MGST2 REEP4 ENY2 VIM TM9SF4 TNFSF13 PIGS GRN SHC1 TPI1 AP2M1 SUMF1 S100Z SLC7A7 KDELR2 TPP1 FCN1 MFSD1 ARSD HEXB SLC38A10 REEP5 EIF4E2 CHP1 NEU1 PSMD9 LAPTM4A ARRB1 INPPL1 CFP HMG20B TOR2A SEC13 FAM110B PVR TUBGCP2 TBC1D2 MS4A6A LOXL3 AOAH PLOD1 APLP2 MCOLN1 MACROH2A1 CSTA NAPRT VCP PLCB3 PLEKHB2 ADIPOR2 GLB1 LRP3 SSR1 HMOX1 ZCCHC24 CTSZ AP2A1 GALE SEC11A TK2 ESRRA GLTP NKIRAS2

Column: pone.0138726.s006.xlsx-Immune_molecular_modules-TXLNA_mod
Genes (100): ERAL1 ICAM2 PMVK DPAGT1 SLC52A2 AKR7A2 COPZ1 AAMP SEC61A1 TARS1 TMX2 TBL3 ETFA PTPN18 SLC35A4 ICMT DDB1 WDR46 STT3A EFNB1 ACAA2 RUVBL2 OGG1 PREB PSMD11 FAM234A BANF1 SUGT1 APEH PRPF19 SAMM50 TMEM214 NUP62 LRRC41 AIFM1 CCT6A SLC35C1 PHB1 ELAVL1 FTSJ3 MLEC MESD GYS1 CALHM2 NSDHL COPS4 SLC27A4 PDIA4 ISOC2 ABCF2 DOLPP1 XRCC6 MRM2 FARSA EIF2AK1 CLPTM1L RCC1L CHST14 PYGB NELFB ALG1 RPN2 NDUFAF3 ARMC6 ECH1 WDR18 CENPB TXLNA ECHS1 VAC14 HDHD2 SPHK2 ATXN10 SUCLA2 SNX17 EEFSEC ATG101 SND1 HMBS ABHD6 FH ATP13A2 MBD3 TPRN RITA1 UGDH CDK4 AIMP2 RNF187 IL27RA STIP1 PTPA VPS45 UTP11 RDH11 APEX2 TSPAN31 IMMT EFTUD2 FUNDC2

Column: pone.0138726.s006.xlsx-Immune_molecular_modules-TYMP_mod
Genes (100): SCO2 OS9 MTMR14 MGAT1 ASAH1 TOR1A RAB10 RENBP APOBEC3A MYD88 ERP44 CASP1 CFP KIAA0513 SQOR ABCD1 CD300LF CUEDC1 MICU1 CHMP4B ADAMTSL4 BNIP3L C3 SPTLC2 TYMP LACTB ATG7 TPM3 THEMIS2 MCOLN1 RAB24 CIMAP1B CLEC4A SRA1 RAB8A PSMA4 OGFR FGL2 TIMP2 C4orf33 ATG3 NEU1 MARCKS ELF4 CTNNA1 HPSE CLIC1 UNC93B1 PSMB10 PRKAG2 FGD4 SASH3 TCF7L2 NPC2 EDEM2 ESRRA LILRB2 KDM1B LGALS9 CCR1 MLKL CINP TASL DECR1 PLEKHO1 GNG5 RNASEK SPG21 HK2 IL27 NAGK CALM2 GABARAP TYROBP CALCOCO2 EPN1 PRELID1 SECTM1 GRN VAMP3 PRCP LMO2 RNF135 CYRIA CARD16 DENND1A SIGLEC14 STX11 LTBR HSBP1 XRCC4 COTL1 MAPKAPK3 TNFRSF1B FKBP1A CTSS SLC15A3 GORASP1 CLEC1A CDC42EP4

Column: pone.0138726.s006.xlsx-Immune_molecular_modules-UTS2_mod
Genes (95): SPSB2 TPST2 RFXANK TBX19 EFEMP2 SHOC1 IL18R1 TMC4 ERP27 SLC68A1 UTS2 NPIPB15 NECAB1 UPK3B GZMH SPIRE2 PCSK9 APMAP VWA5A MPO PIGV ZNF692 PSPH DCTN2 SPRYD3 LGALS9C ABHD11 HENMT1 PECR KCNE1 PRTN3 AMPH CD163L1 NTSR1 CNIH4 CD177 FBXW5 MUSTN1 GRB10 DHRS1 TMEM86B SAXO4 CTU1 CYB561D2 ATP8B3 KCNG2 C4BPA HPGD CMC1 KLF14 LAIR2 SCD5 PET100 FES ECHDC3 PREB KCNH3 MACIR ELANE KLC1 SIGLEC7 RNASE1 MEF2B PRSS57 COPS5 PLGLB1 CPNE1 RASGEF1A SYCP2 NPFF NUDT22 FKBP5 CLDND2 APCDD1 SLC71A2 KCNH7 OLAH SPATC1 ANKRD34B RNF166 GCNA DACH1 TMEM70 SMUG1 CAPN13 PPM1M NME8 SLC25A20 MXRA7 POLD3 NAA10 KCNMA1 ZFP57 RETSAT CST7

Column: pone.0138726.s006.xlsx-Immune_molecular_modules-VEGFA_mod
Genes (97): ANXA5 MAFG LAMB2 PLA2G7 HEXB CREG1 ARSB ERMAP TMEM170B ID2 DENND1A AP1S2 TNFSF13 EAF1 MITF TGFBI ATF3 NLRP3 LGALS3 ZNF385A INSR ZFAND5 OAF LYZ ZNF697 VIM DAPK1 MPEG1 MTMR11 ARHGEF10L BTBD19 CLEC6A CARD9 TMTC2 LILRB4 ZFHX3 HBEGF NR4A1 CPNE8 TICAM1 CNTLN CDKN1A EREG HAAO RUSC2 RNF217 VEGFA PSAP NHSL1 AIFM3 DAGLA ADA2 CD68 PHLDA2 SNAI1 FGD6 KLF10 PNP FUT4 ADAP2 SLC24A4 APOA2 UGGT2 MRAS CCDC88A RIPK2 SNX30 PPIF SLC2A9 LOXL3 MAPK7 CD33 UBXN11 IRGQ APLP2 SLC7A7 IQSEC2 CCDC149 NKIRAS2 SGK1 FXYD6 LDLRAD3 CD300E FCN1 TM9SF4 TPP1 IL1B KCNMB1 PRLR S1PR3 ZC3H12C TTYH3 PHAF1 PLXNB2 VENTX CTNNB1 PVR

Column: pone.0138726.s006.xlsx-Immune_molecular_modules-VEGFB_mod
Genes (95): CYP2U1 BCS1L ZNF420 TPD52 LY9 MIX23 CA11 KAT2A ZNF607 NOC3L ZFP82 LIPE DCAF4 AIDA BRD3OS POLD2 C12orf42 ZNF343 TRAF5 ZNF439 XKR6 PWP1 ARMCX2 CENPH NEIL2 HELQ VEGFB SIMC1 DCK ZCCHC18 TOP6BL RHOH TMEM156 EPM2A ZNF680 SLC25A42 TMEM134 SLC35F2 IQCB1 ODC1 ANKRD16 ENTR1 BICD1 ZNF202 NUP88 MMP11 SOX12 RBFA ZNF395 GNB5 NDUFAF6 BCAS4 NFATC1 ZNF775 SHISAL2A TEX10 CNKSR2 CCNB1IP1 DIPK1A MTO1 DYNC2I2 SEL1L3 HRAS RTN4IP1 IL24 SPDYE3 PYCR3 MAP4K1 PARP1 SGSM3 JAM3 FBXO10 ZNF813 DYRK4 BEND5 FAABTP SNX25 LRRC56 C10orf95 RP9 ST6GAL1 PUS1 CCDC106 FCMR RCCD1 E2F5 UCKL1 SLC2A1 TCF3 TMEM243 CMSS1 ZNF544 GRAP GPR18 QRSL1

Column: pone.0138726.s006.xlsx-Immune_molecular_modules-XCL1_mod
Genes (92): FEZ1 RHEBL1 RUNX3 PAFAH2 IL33R C1orf21 GZMM MATK B3GNT7 ATG4D CMC1 ZC3H12A IL12RB2 SH2D1B KIR2DL1 TENT4B GMNN MVD YES1 CRY1 KLRF1 AREG NCALD SSX2IP ZNF571 RHOC TERF1 AKR1C3 CCL4 POLR2K S1PR5 PDE6G KLRD1 KCTD9 TEX30 CCNA1 FGFBP2 SPTSSB STK39 MAFF KLRB1 CTSW KCTD10 MMP23B SLA2 TIE1 AGK TNFRSF18 LDB2 IFNG NUDT11 SPON2 C1orf174 NKG7 RMDN3 FASLG GZMA HES6 SH2D2A MLC1 NCAM1 TTC38 IL2RB LIM2 DUSP10 RAMP1 PRSS23 CD160 LGALS9B XCL2 CRELD2 KLRC1 TNFRSF11A RTKN ZMAT4 GNLY UAP1 DSTN KIR3DL2 CLIC3 ABHD17A NAALADL1 HOPX XCL1 GZMB KIR2DL3 ARPC5L CD7 MAPRE2 CHST12 PRF1 CD247

Column: pone.0138726.s006.xlsx-Immune_molecular_modules-XCL2_mod
Genes (96): ADGRG5 ACOT7 RTKN SH2D2A FEZ1 PRSS23 MVD UAP1 FASLG LIM2 GZMB GZMA FGFBP2 HENMT1 RUNX3 CMC1 NCAM1 ERMP1 RMDN3 VANGL1 AKR1C3 NKG7 NCALD CD247 RAMP1 NUDT11 YES1 B3GNT7 PPP2R2B ARPC5L CTSW KIR2DL3 IFNG PTGDR CD244 TIE1 S1PR5 PYHIN1 PAFAH2 GNGT2 C12orf75 CLIC3 CEP78 SLFN13 MLC1 HOPX PLEKHF1 TOGARAM2 MATK KCTD10 XCL2 RASSF1 KLRF1 XCL1 CD160 SAMD3 MAPRE2 GZMM ADGRG1 ERBB2 SLA2 GNLY CDHR1 KIFAP3 TBX21 SH2D1B SLAMF7 LLGL2 AGK SSX2IP CHST12 IL2RB ENPP5 SPON2 TBC1D31 KLRD1 PRF1 TTC38 PDGFD TNFRSF11A KLRC1 SPTSSB SLC4A4 TNFRSF18 EOMES IL12RB2 NCR1 C1orf21 CD7 ABHD17A RHOC B4GALT6 RAB27B STK39 ELOVL6 CHPF

Column: pone.0138726.s006.xlsx-Immune_molecular_modules-ABCB1_mod
Genes (99): PDGFD MVD ABCB1 NPRL2 F2R SYTL2 NCALD SH2D2A CD247 CHPF NFATC2 C1orf21 CHST12 AKAP5 GK5 FKBP11 TBC1D31 PTGDR PHLDB2 NMUR1 TRIM17 CTSW CEP78 CAPN15 GNPTAB SYNE1 CD160 ENPP5 CRIM1 IL2RB PRF1 TOGARAM2 TOX MYBL1 KLRD1 NCR1 SOX13 SSX2IP JAKMIP2 PAFAH2 TBX21 HLCS SLFN13 DGKQ RGS9 ADGRG5 NPC1 YPEL1 UAP1 PYHIN1 YES1 ELOVL6 SLC4A4 PTPN22 TMEM181 TRPV3 AJM1 ERMP1 ENPP4 ARHGEF9 NCR3 PDZD4 FCRL6 TFDP2 ERBB2 ADGRG1 MATK POFUT4 ZNF853 ADAMTS10 PTPN4 PPP2R2B ZFPM1 ARHGEF12 RASSF1 SAMD3 EBF4 SGSM1 TTC38 RUNX3 ST8SIA6 P3H4 KLHDC4 TGFBR3 VANGL1 ABHD17A LLGL2 SBK1 COLQ TSEN54 MAPRE2 RAB29 CCDC102A HOPX NCAM1 AUTS2 LCN12 BIVM CBLB

Column: pone.0138726.s006.xlsx-Immune_molecular_modules-ACE_mod
Genes (84): ST8SIA1 KCNA3 TRIM46 TTC39C IL7R TCF7 CCR4 WNT7A THEM5 CDR2 DPP4 GREM2 ANK3 TSPAN18 PLCD1 ATP8B2 LRIG1 FAM241B S1PR1 THEM4 MCOLN3 VSIG1 UBASH3A ACE DUSP4 NEFL ANO9 GCNT4 HABP4 ICOS CFAP36 ST6GALNAC1 TPPP DGKA PTPN13 HPCAL4 HAPLN3 CTLA4 MFHAS1 CD28 CDC50B BICDL1 FAAH2 DOCK9 IL11RA MID2 CASK TMEM116 ENO2 CD6 AP3M2 CCDC85C BCL11B CDC14A ITM2A RNF207 PBX4 TNFRSF25 TBC1D4 FBXL8 INPP4B GLB1L3 TJP3 FHL1 PCNX2 AQP3 IGSF9B TC2N SLAMF1 HLF IGFBP3 CAMK4 TRAT1 SORBS3 KIF5C GOLGA7B TESPA1 BAG3 GALT MDFIC CD5 ADAMTSL5 FBXL16 CEP170B

Column: pone.0138726.s006.xlsx-Immune_molecular_modules-ADAM10_mod
Genes (99): ROCK1 LPGAT1 ARID3A ACTR3 ZMPSTE24 RBMS1 MCTP1 AGTPBP1 ACTR2 IL17RA CCDC47 PGM2 SLC8A1 TLN1 PRKAR1A SPPL2A SPTLC1 RHOT1 XRN2 GRB2 LRRFIP1 CPNE3 SEL1L GNB1 RBPJ ADAM10 IFNAR2 TSHZ3 RP2 PCYT1A MSN NUP58 TMEM33 ITPRID2 PTTG1IP KIF1B CDC42EP3 CAP1 KIDINS220 STK3 TXNRD1 RAB27A CDC42 CAPZA2 RAB10 KLHL8 CLTC WIPI1 ZBTB7B CDC50A WDFY3 TMBIM6 DNAJC3 CERT1 CHUK TMOD3 RAD23B CPD ATP6V1A SH3KBP1 ZNF106 RCOR1 TLR8 ACSL4 ABHD2 TM9SF2 JKAMP FGR AGO4 ME2 QKI SERINC3 NPTN RAB31 CMIP GNAQ ATF6 GOLPH3 CMTM6 GALNT7 FAR1 TIMP2 TMEM127 TOR1AIP1 WBP1L KIF13A IQGAP1 GOLM2 SCYL2 TNRC18 LARP4B RTN4 HIPK3 SIRPA PARP4 LCP1 GBE1 MOB1A LPCAT2

Column: pone.0138726.s006.xlsx-Immune_molecular_modules-ADAM17_mod
Genes (98): TUBGCP3 ZMIZ1 CSNK1A1 WDFY2 ARID3A SLC49A4 NOTCH2 ME2 TMLHE TRIQK DUSP18 KLHL8 USP8 C9orf72 KDM7A FKBP15 LRRFIP1 SEL1L GDAP2 CLIP1 NEK6 BLTP3B ADAM17 DMXL2 SCYL2 FAM120A MAP3K3 GPCPD1 TET3 OSBPL11 MOB1A DNAJC3 CDC42EP3 FAM91A1 EP300 DOCK2 GRB2 NCSTN KLF7 JAK2 PDPK1 HIPK3 CSGALNACT2 GALNT7 TMPPE ACTR2 HNRNPK RAD23B CERT1 ZSWIM6 AGTPBP1 ZNF106 CPEB4 ABR IQGAP1 MTF1 ITPRID2 ROCK1 YTHDF3 BNIP2 RELT MICAL2 SLC8A1 NUP58 TACC1 UBE2J1 MAML3 EIF4G2 SNX13 NBPF10 MCTP1 CYRIA RAB31 AKAP10 PLXDC2 QKI ADAM10 TAOK3 DSE MYO5A TRIM8 PDCD6IP AP3B1 GPR107 KIDINS220 LRRFIP2 ACP3 CMIP SH3BP2 SYK GLYR1 KDM1B FGD4 ATP11A KLHL18 MTPN SLC31A2 EHBP1L1

Column: pone.0138726.s006.xlsx-Immune_molecular_modules-ADAM8_mod
Genes (100): TMEM43 XPO6 RARA UNC13D WBP2 PLEKHM1 PDLIM7 GLT1D1 LASP1 ABHD5 XKR8 PPP1R18 SLC15A4 ZDHHC18 LRFN1 CCNJL TMEM71 KCNJ15 RALB PREX1 FOXO4 ECE1 TSC22D4 TFE3 YIPF3 CXCR1 NDEL1 SUSD6 MXD1 DHX34 C3orf62 NRDC RBM23 LRP10 VAV1 NPEPPS TSEN34 FCGR2A RASSF3 CSNK1D CXCR2 SLC19A1 PBX2 ACTN1 RASGRP4 R3HDM4 PACSIN2 RTF2 SEC14L1 RNF149 MBOAT7 MOB3A HLA-E F11R DENND3 PDK3 NUMB WWP2 TECPR2 DEDD2 SLC25A44 CYRIB ADAM8 MXD3 STK40 LITAF PPP4R1 TMCC3 RAF1 CSF3R ARHGAP9 VASP SOD2 TOX4 CSF2RB AQP9 ARHGAP27 MSL1 FMNL1 PICALM COP1 OSBPL2 CANT1 MAP2K4 FAM53C CTBS MYO1F RAC2 REPS2 STAT3 APOBR STX3 RAB35 ATG16L2 ABHD4 ARHGAP26 UIMC1 SDCBP PHC2 VMP1

Column: pone.0138726.s006.xlsx-Immune_molecular_modules-ALCAM_mod
Genes (100): SLC49A4 CORO1C PRKCB GPCPD1 RIPOR1 RNF144B TMLHE PDCD6IP ALCAM PRCP RAB10 NBPF10 FLII MANBA TKT ACTR2 NOTCH2 STX7 WASHC4 KLHL8 ARID3A GINM1 ME2 KLHL5 ATP6V0A1 DBNL PSEN1 MAML3 FIG4 RNF41 VPS35 AP3B1 UBE2J1 SLC35A5 BNIP2 AHCYL1 RCSD1 MTMR14 SPTLC1 NIPA2 ADAM17 SNAP23 XRN2 PPP1R9B NEK6 MTMR10 PARVG PXK SLC9D1 SPG21 EVI5 LRRK1 KLHL12 MTM1 LAPTM5 CYRIA ZNF106 PDPK1 DEF8 SYK KLF7 RCOR1 TM9SF2 RHOQ FKBP15 GRB2 BICD2 BMP2K SIRPA LARP4B TIMP2 ACP3 CBFA2T3 DHTKD1 DSE ENTPD1 NCSTN ADPGK PHKA2 CLMN MICU1 ATP11A RNF141 RAB31 CLTC IFNGR2 MYO5A SLC36A1 GALNT7 MTPN GBE1 AMPD3 OSBPL11 TUBGCP3 CERT1 SLC8A1 RRAGC ALOX5 DOCK2 ZSWIM6

Column: pone.0138726.s006.xlsx-Immune_molecular_modules-ANPEP_mod
Genes (99): CAP1 ATP6V1A UBXN2B VSIR WWP2 GDE1 RASSF2 MAPK3 CHPF2 SLC43A2 MYO1F LPGAT1 NLRP12 NPL HCK PPM1F GLT1D1 MTMR3 ZNF467 ZFAND3 CPD IFNGR2 IMPDH1 WBP1L SLC9A1 C1RL ACOX1 ITGAX RBM47 BCL6 ARAP1 SLCO3A1 NUMB ADGRE2 DOK3 PINK1 RBPJ STAT6 SERINC3 MARK2 TALDO1 CHST15 ANPEP PDLIM7 SPI1 HCLS1 THOC5 SIRPA JAML CSF2RA SBNO2 NATD1 CREB5 ASAP1 ZBTB7B KIF13A ANKRD13D RAB7A TMEM127 GNAI2 TYK2 SH3KBP1 SLC11A1 ALOX5 MEGF9 TM6SF1 GRK2 RTN3 RCOR1 CRISPLD2 ZNF516 LILRB3 PRKCD PLXNC1 IL17RA SNX27 PTPRJ LSP1 EEPD1 NFAM1 ANP32A LRRC25 LCP1 MCU GMIP ULK1 G6PD PSEN1 GALNS ARID3A SLC16A5 RASGRP4 TBL1X LILRA2 AGO4 SLC12A9 PTAFR PFKFB4 WAS

Column: pone.0138726.s006.xlsx-Immune_molecular_modules-ATP1B3_mod
Genes (100): PSMB2 OAF EIF4A1 TSPAN4 COMT DENND6B SCP2 S100A10 RRAS E2F6 TPMT TTYH2 SUSD1 PLD3 DDOST CHN2 NUP93 FADS1 RNF7 SLC3A2 MTHFD2 LGALS3 MYDGF SOCS6 M6PR CPNE8 RPS6KA4 CD300C VTI1B AGPAT3 MPDU1 IL17RC PEA15 P4HB TMEM9B ADAM15 GSTP1 CYC1 ENG VDAC1 FXYD6 GOLM1 ATP5F1B SLC43A3 ATF5 COX5A PDIA6 RPN2 GUSB AGAP3 RNH1 CPVL CAMK1 SAT2 ANXA2 ZNF511 CD68 IDH3G SELENOS NIPSNAP3A NAGA FUCA2 SMIM13 RTL8C ATP5F1C DHRS4 CALU SRD5A1 COMMD9 MIER2 SLC66A3 CANX NIPSNAP2 GNL2 BLVRA ZNF385A G6PC3 SLC39A11 PEDS1 MTMR11 MTCH2 VDAC2 XXYLT1 GLUD1 PLOD3 SLC35B2 ULK2 ATP1B3 CD86 BORCS7 TTYH3 SLC25A5 PEPD RCAN1 DDX41 RAP2B TOMM40L RAB34 PLXNB2 ADA2

Column: pone.0138726.s006.xlsx-Immune_molecular_modules-B3GAT1_mod
Genes (97): PLEKHF1 ABCB1 CACNA2D2 RASSF1 PPP2R2B CEP78 LCN12 C1orf21 KLRD1 PIF1 GTF3C1 PTGDR ABCA2 SOX13 LIM2 B3GAT1 TSEN54 TTC22 ITPRIPL1 SSX2IP PRF1 GK5 GPR153 PDZD4 F2R ERBB2 SPON2 ARPC5L DTHD1 TSPOAP1 TRPV3 SBK1 ELOVL6 OSBPL5 BFSP1 MATK SLC1A7 SGSM1 PRSS23 ENPP5 NPC1 CLDND2 SYT11 TMEM181 POFUT4 GLB1L2 AKAP5 CD226 NCALD ENPP4 GNPTAB FCRL6 FASLG SLAMF7 KLRC4 TBC1D31 PODN SSBP3 FEZ1 PDGFRB PYHIN1 ZFPM1 NFATC2 LLGL2 PHLDB2 BNC2 PDGFD MYBL1 ADAMTS10 RGS9 FGFBP2 SH2D2A TBX21 NMUR1 HEATR9 GZMA ADGRG1 PRR5L ADGRB2 TRIM17 ABHD17A CD247 TTC38 CMKLR1 NPRL2 AJM1 PTCH1 ADGRG5 CHST12 ST8SIA6 TGFBR3 TOGARAM2 JAKMIP2 PAFAH2 ZFYVE28 SYTL2 AUTS2

Column: pone.0138726.s006.xlsx-Immune_molecular_modules-BMPR1A_mod
Genes (97): NIPAL3 KLHL20 SLAIN1 P4HTM LANCL1 KIF2A AMIGO2 GPR174 ANKS6 SEMA4F CASK LAX1 RASGRP1 ZNF792 RIC8B CDC25B KIF3A CCSER2 CA5B ITPR3 TUBE1 ZSWIM5 PPP1R13B NEO1 BICDL1 TMED4 CARNMT1 WWP1 ZZZ3 ZMYND11 GRM2 SPOCK2 RBL1 DYRK2 SARM1 ZBTB4 TMC6 OXCT1 ETS1 KLF12 FBF1 COX11 CD96 GATA3 ZFP90 ZNF831 DLG3 ACADSB BMPR1A EXOC6B LRRC14 TRAF1 VWA8 MAGEE1 RLIG1 AMMECR1 DPY19L4 PCNX2 ENO2 KIF22 CCDC136 BUB3 LPIN1 C3orf18 RORA ZBTB25 HEMK1 EVL DGKE DOCK9 GOLGA8A SLC39A13 PCBP4 SLC25A23 BMI1 NAE1 GDF11 ODF2L SACS TC2N WDR54 SLC41A1 CFAP97 HAUS6 ZBTB38 HAUS3 ZBTB14 AEBP2 ABI2 RANBP6 ATP8B2 CLSTN1 FBXL14 MLLT6 GALNT12 LTBP4 FZD3

Column: pone.0138726.s006.xlsx-Immune_molecular_modules-BSG_mod
Genes (100): WDR1 GSK3A ORMDL2 RALY BCAP31 TUSC2 IL10RB RPN1 CORO1A BSG LST1 PRDX5 CAPZB PPP1CA G6PD PSMD4 CTDSP1 MAP2K3 TRIP4 CFL1 ATP6V1D MRPL28 AGTRAP GALK1 TBC1D10B CDIPT TANGO2 CLTB MAP2K2 ATP6V0E1 TMEM11 ACAA1 TXNDC17 UBL5 MPP1 YIPF1 TWF2 TALDO1 LYPLA2 RHOG HS1BP3 MYL6 IMPA2 AGPAT1 OAZ1 TRAPPC1 ELOVL1 ATP6V1E1 DNAJC5 PSMB3 TBXAS1 ATP6V0D1 PSMD13 ARPC4 ALDOA TOLLIP TMEM115 TMEM120A GPR108 ZDHHC12 BCKDK RNF181 CHMP1A TADA3 UBE2J2 FTL TRAPPC5 TMBIM1 RAB1B ZYX RPS6KA1 S1PR4 ACTB MAP1S ARPC5 UBTD1 DOK1 PYCARD PPP4C CDC34 TMEM91 TMEM59 FAM89B RRAGA GABARAP ARHGAP1 ARF5 LMAN2 IMPDH1 RAC1 GLIPR2 DAPK3 RAB3D CSK COPE RER1 KIAA2013 SELPLG RAB11B ACTR1A

Column: pone.0138726.s006.xlsx-Immune_molecular_modules-BST1_mod
Genes (100): STX10 DENND10 CNPY3 PRKCD GLIPR2 SLC16A5 NPL ARRB2 CAP1 SDHB DEDD RHOA ZNF787 RTN3 TMBIM6 SLC43A2 MANBA FCGRT CAMKK2 HCK NPTN JKAMP STK3 COTL1 ARPC3 JDP2 CAPZA2 RNF144B TM9SF2 CEBPD EDEM2 RXRA IL10RB LILRA2 ATG3 ATP6V0D1 ARHGEF11 USP3 MPP1 ZYX RAB10 HS1BP3 CDC42 LCP1 GNAI2 ATP6V0B IFNGR2 CSF2RA ARPC2 TBXAS1 NFAM1 TKT SH3KBP1 ST3GAL6 ZBED11 RAB7A BST1 GABARAP PCBP1 SPI1 NCSTN RAB31 ARF3 TRIM8 DOK3 SIRPA PTTG1IP GDE1 RTN4 MCTP1 TIMP2 TPD52L2 CD58 SPG21 SERPINA1 PRKACA ARPC1A PRCP ANO10 RNF130 RGS19 FKBP1A S100A6 ZNF467 SLC49A4 PLIN3 FGR EIF4E3 BRI3 VSIR TYROBP JAML XRCC4 PSEN1 OS9 AP3S1 TMEM127 UBTD1 LILRB2 ANPEP

Column: pone.0138726.s006.xlsx-Immune_molecular_modules-BST2_mod
Genes (98): NAPA LGALS9 MVB12A CMPK2 BATF2 LMO2 CASP1 IRF7 ISG15 NAGK CMTR1 OASL IFI44L OAS2 CNP SLC27A3 FRMD3 PARP10 TENT5A ABCD1 PNPT1 XAF1 MAD2L1BP GBP1 MOB3C PSMA3 CHMP5 UNC93B1 NT5C3A RSAD2 TYMP SERPING1 TNFSF13B GRAMD1B PHF11 KPTN MX1 HERC5 GALM DRAP1 IRF5 USP18 MOV10 FBXO6 HERC6 RTP4 MATCAP1 TNFSF10 DZIP1L TOR1B PSME2 TRIM26 TREX1 ABTB2 DHX58 KIAA1958 PSMA4 SCO2 IFITM3 TMEM123 UBE2L6 SPATS2L IFIT1 PRKAG2 PARP12 ACOT9 AGRN IFI35 IFI44 RSPH9 STAT2 BST2 HESX1 SRGAP2 BATF3 STAT1 GBP4 OAS3 CHRNB1 ETV7 PLSCR1 OAS1 IFIH1 GIMAP4 TASL NSF PML TRIM5 RAB8A IFI6 SLFN12 CIMAP1B EIF2AK2 DISC1 SHFL LAP3 EXOC3L1 GTPBP2

Column: pone.0138726.s006.xlsx-Immune_molecular_modules-BTLA_mod
Genes (91): TCF4 ADAM28 KLHL14 CD19 BEND4 ENAH DDR1 CD22 SCN3A FADS3 PMEPA1 TCF3 PTPRK PAWR GNG7 PKIG QRSL1 BLK PAX5 CYP2U1 CDCA7L MAP3K9 COBLL1 NIBAN3 DPF3 BTLA C12orf42 ZCCHC7 SWAP70 LCN10 LAMA5 BLNK SLC9A7 FCRLA CNR2 TPD52 BEND5 CORO2B SIPA1L3 E2F5 ZNF318 LARGE2 MMP11 BANK1 HLA-DOA FCER2 GGA2 TSPAN13 SAV1 SNX22 STRBP BACH2 AIDA SEL1L3 TOP6BL LARGE1 FCRL2 RAB30 BCL7A ZDHHC23 PCDH9 CR2 STAP1 TNFRSF13C ZNF711 ZNF860 LAMC1 PLPP5 QSOX2 SMC6 TEAD2 KHDRBS2 MS4A1 NEK8 CLEC17A CD72 AFF3 IFNLR1 TAPT1 CD200 RALGPS2 KLF8 CCDC106 ITPR1 ABCB4 BCL11A DERL3 MGAT5 TCL1A FCRL1 HS3ST1
